Paper: PMC13772795
Source: Rummagene, which extracts columns of genes from supplementary tables. Genes are given as human symbols even where the study used another organism, and not in the table's order.

Column: v1.xml-Table_1-Gene
Genes (22): ADSL BAIAP3 BBS5 CGNL1 CHAT CNNM3 COPA DLX3 DNAH14 EHD4 FUT2 JAGN1 KATNA1 MYH1 MYH4 MYH8 MYO3A SERPINA10 SIX6 SLC17A8 SLC22A1 WDR41
